Paper: PMC6946684
Source: Rummagene, which extracts columns of genes from supplementary tables. Genes are given as human symbols even where the study used another organism, and not in the table's order.

Column: 41467_2019_13826_MOESM3_ESM.xlsx-Sup_Figure_4g-geneset
Genes (8): E2F7 E2F5 E2F8 E2F3 E2F6 E2F4 E2F2 E2F1
